Source: Rummagene, which extracts columns of genes from supplementary tables. Genes are given as human symbols even where the study used another organism, and not in the table's order.

Genes (12): AR EPCAM ETV1 ETV6 EZH2 FOLH1 KLK2 KLK3 NKX3-1 STEAP2 TACSTD2 YAP1
Column: pnas.2322203121.sapp.pdf-7-Unnamed_0

Genes (16): A1CF ALB AMBP AR CRP ETV6 EZH2 FOLH1 GC KLK3 NKX3-1 STEAP1 STEAP2 TACSTD2 VTN YAP1
Column: pnas.2322203121.sapp.pdf-7-Unnamed_1

Genes (43): A4GALT ABCC4 ADRB2 ANK2 ANXA2 AREG CACNA2D1 CD44 CEACAM5 CHGA CHST11 CLU CNTN3 CNTNAP2 COLEC12 DLL3 EMB FGFR1 FOLH1 FSTL1 GGH HEPACAM2 IL1R1 ITGB4 NAV2 NCAM1 NELL1 NLGN1 NOTCH2 NRP1 NRP2 NRXN1 NTNG1 PCSK2 PMEPA1 SCN2A SLC44A4 SLC7A5 STEAP1 STEAP2 SV2B TACSTD2 TIMP1
Column: pnas.2322203121.sapp.pdf-24-Unnamed_0

Genes (13): AR ASCL1 CHGA DLL3 EZH2 FOXA2 INSM1 KRT8 NEUROD1 NKX3-1 POU2F3 SYP YAP1
Column: pnas.2322203121.sd01.xlsx-Antibodies-Antibody

Genes (15): AR ASCL1 DLL3 EZH2 FOXA2 INSM1 KRT8 MYC NKX3-1 SOX2 SYP TACSTD2 TFF3 TP63 YAP1
Column: pnas.2322203121.sd02.xlsx-Correlation_per_patient-Protein

Genes (86): AKT1 ALOX12B ANKRD11 APC AR AURKB CCND1 CDK12 CDK8 CDKN2B CEBPA CHEK2 CSF1R CTNNB1 CYSLTR2 DIS3 DNMT3B DROSHA EIF1AX ERCC2 FANCA FGF19 FGF4 FGFR1 FGFR3 FGFR4 FLCN FLT4 FOXA1 GATA2 GPS2 GRIN2A H3-5 H3C13 H3C14 HGF HNF1A INHBA INPPL1 KMT2A KMT2C KMT2D LATS2 MALT1 MAP2K4 MAP3K1 MAPK3 MCL1 MED12 MGA MLH1 MTOR MYC NBN NCOR1 NF1 NOTCH2 NTRK1 NTRK3 PDGFRB PHOX2B PIK3C2G PLK2 PMS2 PRKAR1A PTEN RASA1 RB1 ROS1 RPS6KB2 RUNX1 RYBP SDHA SF3B1 SMAD2 SMARCD1 SPOP STK11 TBX3 TERT TOP1 TP53 TRIP13 XIAP XPO1 ZRSR2
Column: pnas.2322203121.sd03.xlsx-Genomics-Gene

Genes (5): ESR2 HNF4G LHX4 NR5A2 RELA
Column: pnas.2322203121.sd07.xlsx-AR_GI-Unnamed_9

Genes (28): ABCC4 ACSL3 ADAM7 AR C1orf116 CD200 CENPN EAF2 ELL2 FKBP5 GLRA2 GNMT HERC3 KLK2 KLK3 MAF MAN1A1 MAPRE2 MED28 NNMT PIP4K2B PMEPA1 PTGER4 SRP72 TBC1D9B TMPRSS2 TNK1 ZBTB10
Column: pnas.2322203121.sd13.xlsx-Sheet2-AR_related

Genes (8): ASCL1 CHGA CHGB HES6 INSM1 NEUROD1 SOX2 SYP
Column: pnas.2322203121.sd13.xlsx-Sheet2-NEPC_related

Genes (61): AKT2 AKT3 BAK1 CCND1 CCND3 CD14 CD44 CSF1 CXCL10 CXCL2 DUSP6 FGF1 FGF10 FGF17 FGF18 FGF19 FGF2 FGF20 FGF22 FGF23 FGF3 FGF4 FGF5 FGF6 FGF7 FGF8 FGF9 FGFR1 FGFR2 FGFR3 FKBP1A FOS IFNAR1 IL10RB IL13RA1 IRF1 IRF9 JAK1 JUN MMP15 PIAS2 PIK3R1 PIK3R2 PTPN11 SMAD2 SMAD3 SOCS2 SOX9 SPRED1 SPRY1 STAM STAT1 STAT2 STAT3 STAT5A STAT5B TGFB1 TGFBR2 THBS1 TNF TNFRSF1B
Column: pnas.2322203121.sd13.xlsx-Sheet2-JAK_STAT_related

Genes (29): DUSP6 FGF1 FGF10 FGF17 FGF18 FGF19 FGF2 FGF20 FGF22 FGF23 FGF3 FGF4 FGF5 FGF6 FGF7 FGF8 FGF9 FGFR1 FGFR2 FGFR3 FKBP1A FOS MMP15 SMAD2 SMAD3 SOX9 TGFB1 TGFBR2 THBS1
Column: pnas.2322203121.sd13.xlsx-Sheet2-FGFR_related

Genes (267): ABI3BP ACTA2 ADAM12 ADGRF1 ADGRG1 ANKRD22 ANPEP ANTXR2 AP1M2 APLP1 AREG AXL BASP1 BDNF BGN BMP1 BSPRY CADM1 CALD1 CALU CAP2 CAPG CARD6 CCN1 CCN2 CD44 CD59 CDH1 CDH11 CDH2 CDH3 CDH6 CDS1 CLDN4 CLDN7 COL11A1 COL12A1 COL16A1 COL1A1 COL1A2 COL3A1 COL4A1 COL4A2 COL5A1 COL5A2 COL5A3 COL6A2 COL6A3 COL7A1 COL8A2 COLGALT1 COMP COPA CRB3 CRLF1 CTHRC1 CXCL1 CXCL12 CXCL6 CXCL8 DAB2 DCN DKK1 DPYSL3 DSP DST ECM1 ECM2 EDIL3 EFEMP2 ELMO3 ELN EMP3 ENO2 ENPP5 EPB41L5 EPHA1 EPN3 EPPK1 ERBB3 ESRP1 EVPL FAP FAS FBLN1 FBLN2 FBLN5 FBN1 FBN2 FERMT2 FGF2 FLNA FMOD FN1 FOXC2 FSTL1 FSTL3 FUCA1 FXYD3 FZD8 GADD45A GADD45B GALNT3 GALNT5 GAS1 GEM GJA1 GLIPR1 GPC1 GPX7 GREM1 GRHL1 GRHL2 HNMT HTRA1 ID2 IGFBP2 IGFBP3 IGFBP4 IL15 IL32 IL6 INHBA ITGA2 ITGA5 ITGAV ITGB1 ITGB3 ITGB5 ITGB6 JUN KLC3 KRT19 KRTCAP3 LAMA1 LAMA2 LAMA3 LAMC1 LAMC2 LGALS1 LIX1L LOX LOXL1 LOXL2 LRP1 LRRC15 LUM MAGEE1 MAL2 MAPK13 MATN2 MATN3 MCM7 MEST MFAP5 MGP MMP1 MMP14 MMP2 MMP3 MPP7 MPZL2 MSX1 MUC1 MXRA5 MYL9 MYLK NID2 NNMT NOTCH2 NRP1 NT5E NTM OXTR P3H1 PATJ PCOLCE PCOLCE2 PDGFRB PDLIM4 PFN2 PLAUR PLOD1 PLOD2 PLOD3 PMEPA1 PMP22 POSTN PPARG PPIB PRR5 PRRX1 PRSS2 PRSS22 PRSS8 PTHLH PTX3 PVR QSOX1 RAB25 RBPMS RGS4 RHOB S100A14 SAT1 SCG2 SCNN1A SDC1 SDC4 SERINC2 SERPINE1 SERPINE2 SERPINH1 SFRP1 SFRP4 SGCB SGCD SGCG SH3YL1 SHROOM3 SLC6A8 SLIT2 SLIT3 SNAI2 SNTB1 SPARC SPINT2 SPOCK1 SPP1 SSH3 ST14 STAP2 TACSTD2 TAGLN TC2N TFPI2 TGFB1 TGFBI TGFBR3 TGM2 THBS1 THBS2 THY1 TIMP1 TIMP3 TJP3 TMC4 TMEM125 TMEM45B TNC TNFAIP3 TNFRSF11B TNFRSF12A TNFRSF21 TPM1 TPM2 TPM4 TSKU VCAM1 VCAN VEGFA VEGFC VIM WIPF1 WNT5A XXYLT1 ZEB1
Column: pnas.2322203121.sd13.xlsx-Sheet2-EMT_related

Genes (2294): ABCB9 ABCC3 ABCC4 ABCC9 ABHD14B ABHD17C ABI3 ABI3BP ABL1 ABLIM1 ABR ACE ACOT9 ACSF2 ACSL1 ACSL4 ACSS1 ACTG2 ACVR1B ADAM12 ADAM19 ADAM33 ADAM8 ADAMTS2 ADAMTS5 ADAMTSL1 ADAMTSL4 ADAMTSL5 ADAR ADAT2 ADCY6 ADCY7 ADCY8 ADGRA2 ADGRB1 ADGRD1 ADGRF5 ADGRG1 ADGRG2 ADGRG7 ADGRL1 ADGRL3 ADGRV1 ADIG ADNP2 ADORA2B ADRA2A AEBP1 AFAP1L2 AGBL5 AGL AGO4 AGPAT2 AGPAT4 AGR2 AGRN AGT AHCTF1 AHDC1 AHNAK AIF1L AJUBA AK1 AK3 AK4 AK5 AKAP1 AKAP12 AKAP7 AKR1B10 AKR1B15 AKT1 ALAS1 ALDH1L1 ALDH2 ALDH3A1 ALDH6A1 ALDOB ALG11 ALOX5 ALOX5AP AMBRA1 AMD1 AMDHD2 AMOT AMOTL1 AMPD3 ANAPC15 ANG ANGPT1 ANGPT2 ANGPTL2 ANK2 ANKRD42 ANKRD9 ANKS1B ANO6 ANPEP ANTXR1 ANXA2 ANXA4 AOC1 AP1S2 AP5M1 APOA2 APOD APOL1 APOL2 APPL2 AQP1 AQP3 AQP4 ARAP1 ARAP2 AREL1 ARHGAP18 ARHGAP20 ARHGAP21 ARHGAP22 ARHGAP23 ARHGAP27 ARHGAP28 ARHGAP31 ARHGAP35 ARHGAP5 ARHGAP8 ARHGDIB ARHGEF10 ARHGEF10L ARHGEF17 ARHGEF19 ARHGEF2 ARHGEF28 ARHGEF3 ARHGEF38 ARID3A ARID3B ARL15 ARL4C ARL4D ARL5A ARMC7 ARMCX5-GPRASP2 ARRB1 ARRDC3 ARSA ARSJ ASB11 ASB5 ASCL1 ASPA ASPN ASS1 ASXL1 ATF3 ATF7 ATF7IP ATN1 ATOH1 ATP13A3 ATP1A2 ATP2A3 ATP2B4 ATP2C1 ATP2C2 ATP4A ATP6V0E2 ATP6V1C2 ATP8B1 ATRNL1 ATXN2 AVIL AXL AZIN2 B3GALT2 B3GALT5 B3GAT1 B3GNT2 B3GNT3 B3GNT9 B4GALT3 B4GALT4 BACH2 BAG2 BAHD1 BAIAP2L1 BAK1 BAZ1B BBC3 BCAM BCAS1 BCAS3 BCL11A BCL11B BCL2A1 BCL2L11 BCL2L14 BCL2L2 BCL2L2-PABPN1 BCL3 BCL9L BCOR BCORL1 BDH1 BDH2 BDNF BEST2 BFSP1 BGN BHLHE22 BHLHE41 BICD2 BIK BIN1 BIN3 BLNK BMF BMP1 BMP2 BMP2K BMP4 BMP7 BMPR1B BMX BNC1 BNC2 BNIP2 BNIPL BOK BPGM BRD7 BRINP3 BRPF3 BRWD3 BST2 BTBD3 BUB1B-PAK6 BUB3 BYSL C11orf96 C1QA C1QTNF1 C1QTNF2 C1QTNF3 C1QTNF6 C1QTNF7 C1R C2 C2CD4A C8orf44-SGK3 CA5B CA9 CABLES1 CABLES2 CACHD1 CACNA1C CACNA1G CACNA2D1 CACNB4 CACTIN CADM2 CADM3 CALB1 CALCB CALCOCO1 CALCRL CALD1 CAMK2D CAMK2G CAMK2N1 CAMSAP2 CAMTA2 CANT1 CAPN5 CAPN6 CARD10 CASKIN2 CASP8AP2 CASZ1 CAV1 CBARP CBFA2T3 CBLB CBX7 CCDC120 CCDC141 CCDC148 CCDC28B CCDC73 CCDC80 CCDC92 CCL11 CCL13 CCL15 CCL2 CCL20 CCL23 CCL25 CCL28 CCL5 CCNC CCNE1 CCNYL1 CD109 CD164L2 CD248 CD274 CD300LF CD37 CD53 CD68 CD82 CDC14A CDC25A CDC25B CDC42EP4 CDH11 CDH2 CDH20 CDH3 CDHR2 CDK17 CDK18 CDK2 CDKN1B CDKN1C CDR2 CDX1 CDYL CEBPA CELA1 CELSR1 CELSR2 CENPB CEP350 CFAP45 CFB CFP CGN CGREF1 CHAD CHDH CHGA CHL1 CHMP4C CHN1 CHN2 CHODL CHRDL1 CHST11 CHST2 CHST8 CHUK CIART CIDEB CILP CIPC CKAP4 CKMT1A CKMT1B CLCF1 CLDN10 CLDN14 CLDN2 CLDN3 CLDN8 CLEC5A CLIC5 CLIP4 CLMN CLMP CLRN3 CLUH CMAS CMC1 CMIP CMPK2 CMTR2 CNKSR3 CNN3 CNOT3 CNRIP1 CNTFR CNTRL COBLL1 COG3 COL10A1 COL11A1 COL12A1 COL14A1 COL15A1 COL16A1 COL17A1 COL18A1 COL1A1 COL1A2 COL23A1 COL25A1 COL27A1 COL3A1 COL4A1 COL4A2 COL4A5 COL4A6 COL5A1 COL5A2 COL5A3 COL6A1 COL6A3 COL7A1 COL8A1 COL8A2 COLEC12 COPRS COPZ2 COQ8A CORO1B CORO2A CORO2B CORO6 CORO7 CORO7-PAM16 COX4I2 CPA2 CPA6 CPE CPED1 CPLX1 CPM CPNE8 CPT1A CPXM1 CRABP1 CRABP2 CREB3L1 CREB3L4 CREBRF CRISPLD2 CRLF1 CRLF3 CRMP1 CRTAC1 CRYAB CRYBA2 CRYM CSF3 CSK CSTA CTDP1 CTDSP1 CTNND2 CTNS CTSE CTSH CTSK CWC22 CWH43 CXCL10 CXCL13 CXCL14 CXCL9 CXCR4 CYB561D1 CYBB CYGB CYP21A2 CYP2S1 CYP4B1 CYTIP DAAM1 DAB1 DAB2 DACT1 DAXX DBNDD2 DBR1 DCAF5 DCBLD1 DCLK1 DCTD DCUN1D4 DDAH1 DDC DDR2 DDX6 DDX60 DEDD DENND1A DENND2A DENND4A DES DGAT2 DGKA DGKE DHRS11 DHX37 DHX58 DIDO1 DIO1 DIO2 DIS3 DIS3L DKK2 DKK3 DLC1 DLGAP1 DLGAP3 DLK2 DLL1 DLL4 DMRTA2 DMTN DMWD DMXL1 DMXL2 DNAH5 DNAJC10 DNAJC12 DNAJC13 DNAJC17 DNAJC22 DNER DNM3 DOCK11 DOCK8 DOK4 DORIP1 DPP6 DPT DPYD DPYSL2 DPYSL3 DRAM2 DRC4 DSC3 DSE DSG3 DST DTX2 DTX3L DTX4 DUOXA1 DUSP14 DUSP6 DUSP7 DVL1 DVL2 DYRK2 E2F3 E2F6 EAF2 EBF1 ECHDC2 ECSCR EDN1 EDNRA EEF2K EFNA3 EFNA4 EFNB1 EFS EGF EGFLAM EGLN3 EGR2 EHF EID3 EIF2AK2 EIF2AK3 ELAVL2 ELAVL4 ELF4 ELK3 ELL ELMO1 ELN EMCN EMID1 EMILIN1 EML3 EMP3 ENC1 ENDOD1 ENOPH1 ENPP2 ENTPD5 ENTPD7 EPB41 EPGN EPHA1 EPHA2 EPHA3 EPHA4 EPN3 EPS8L3 EPSTI1 ERBB2 ERBB3 ERCC6 EREG ERF ERLN ERN2 ESAM ESPN ESRP2 ESRRA ETHE1 ETNK2 ETS1 ETV1 ETV4 EVA1B EVA1C EVC2 EXOC3L4 EXOC8 EXPH5 EYA1 EYA2 F5 FAAP100 FABP1 FABP4 FABP7 FADS3 FAM107B FAM111A FAM117A FAM124A FAM135A FAM13A FAM13B FAM161A FAM167A FAM171A1 FAM180A FAM181B FAM185A FAM193B FAM20A FAM221A FAM89B FAM91A1 FAP FAT2 FBLIM1 FBLN5 FBLN7 FBN1 FBP1 FBP2 FBRS FBXL20 FBXO33 FBXO42 FBXO8 FBXW7 FBXW9 FCGBP FCHO2 FER FES FFAR4 FGD1 FGD2 FGD4 FGF1 FGF12 FGF13 FGF2 FGF7 FGFR1 FGFR2 FGFR3 FGFRL1 FHL1 FHL3 FHOD1 FHOD3 FILIP1L FJX1 FKBP10 FKBP9 FLNC FLRT2 FLRT3 FMN1 FMNL3 FMO1 FN1 FNBP1 FNDC1 FOXA2 FOXF1 FOXJ2 FOXK1 FOXN2 FOXP4 FOXS1 FRMD4A FRMD8 FRS2 FRZB FSD1 FSTL1 FUT8 FXYD1 FXYD3 FXYD6 FYN FZD1 FZD2 FZD4 FZD6 FZD7 FZD8 G6PC3 GAB1 GABRP GAD1 GADD45A GADD45G GAK GALE GALNT14 GALNT7 GAP43 GAS2 GAS2L1 GAS7 GATA2 GATAD1 GBP1 GBP2 GBP4 GBP6 GBP7 GCC2 GCNT1 GCNT4 GCOM1 GDA GDF10 GDPD2 GDPD3 GDPD5 GEM GFPT2 GFRA1 GFRA2 GGA1 GGA3 GGACT GIGYF1 GJA1 GJB1 GJC1 GK5 GLI3 GLIS1 GLIS2 GLIS3 GMFG GMIP GNA14 GNAI2 GNAT3 GNB3 GNB4 GNE GNG11 GNG13 GNG2 GNL2 GOLGA7B GOLIM4 GOPC GPA33 GPC6 GPCPD1 GPD2 GPKOW GPM6B GPR153 GPR155 GPR87 GPRASP2 GPRC5C GPRIN3 GPSM3 GPT GPT2 GRAMD1B GRB10 GRB14 GREB1 GRHL1 GRIA2 GRID2 GRIK5 GRK5 GRN GSE1 GSG1L GSTA3 GSTA5 GTF3C3 GTF3C5 GUCA2A GUCA2B GULP1 GXYLT2 H6PD HABP2 HAP1 HCAR2 HCAR3 HCK HCST HEATR5A HEG1 HELZ2 HEPACAM2 HERC6 HES6 HEYL HGFAC HIC1 HIPK3 HIVEP3 HMCN1 HMGA1 HMGCLL1 HMGCS2 HMGXB3 HMX2 HMX3 HNF1B HNF4A HOGA1 HOMER2 HOMER3 HOMEZ HOPX HOXA10 HOXA11 HOXA13 HOXA5 HOXA7 HOXA9 HOXB13 HOXB9 HP HPGD HPGDS HPN HPR HS3ST3A1 HS3ST3B1 HS6ST2 HSD11B1 HSD11B2 HSD17B2 HSPB1 HSPB2 HSPB7 HSPG2 HTRA3 HVCN1 HYAL1 HYAL2 ID1 ID2 ID3 ID4 IDO1 IFFO2 IFI16 IFI35 IFI44 IFIH1 IFIT1 IFIT1B IFIT2 IFIT3 IFITM10 IFNE IFNGR2 IFT172 IFT54 IGF1 IGF1R IGFBP2 IGFBP3 IGFBP4 IGSF3 IGSF5 IGSF8 IHH IKBKE IKZF1 IKZF5 IL10 IL11RA IL13RA1 IL17RB IL17RE IL18BP IL23A IL24 IL33 IL4R IL7 ILDR1 INAFM2 INF2 ING3 INO80 INPP5B INPP5D INPP5J INSL6 INSM1 INTU IQCC IQGAP2 IQSEC2 IQSEC3 IRF1 IRF2 IRF7 IRF9 IRGM IRS2 IRX1 ISG15 ISG20 ISL1 ISLR ITGA3 ITGA5 ITGA8 ITGB4 ITGB5 ITGB8 ITGBL1 ITPR2 ITSN1 IVL IVNS1ABP JADE2 JADE3 JAG1 JAG2 JAKMIP1 JAKMIP2 JAM2 JAM3 JARID2 KANSL1L KANSL3 KAT2B KATNAL1 KAZN KCNE3 KCNE4 KCNH7 KCNH8 KCNJ15 KCNK7 KCNMA1 KCNMB4 KCNN4 KCTD1 KCTD10 KCTD11 KCTD12 KCTD15 KCTD9 KDELR3 KDM2B KDM3A KDM5D KHNYN KIF16B KIF1C KIF21A KIF26B KIFC3 KIT KLF11 KLF16 KLF3 KLF6 KLHDC7A KLHL15 KLHL21 KLHL28 KLK1 KLK2 KLK3 KLRG2 KMT2D KREMEN1 KRT1 KRT10 KRT14 KRT15 KRT16 KRT17 KRT5 KRT6A KRT6B KRT6C KRT78 KRTAP17-1 KRTAP2-1 KRTAP2-2 KSR2 LAMA2 LAMA3 LAMA4 LAMA5 LAMB1 LAMB3 LAPTM5 LASP1 LBH LCK LCN6 LCORL LCP1 LDB1 LDB2 LDHB LDLRAP1 LEF1 LEMD2 LEMD3 LFNG LGALS1 LGALS3BP LGALS4 LGALS7 LGALS7B LGALS9 LGALS9B LGALS9C LGI2 LGI4 LGR4 LHFPL2 LIF LIG4 LIMA1 LIMCH1 LIN54 LIN7A LINGO1 LIPC LIX1 LIX1L LLGL2 LMBR1 LMO1 LMO2 LMTK2 LONRF1 LOX LOXL1 LOXL2 LPAR1 LPCAT2 LPCAT4 LPIN1 LPIN3 LPL LRFN4 LRG1 LRP1 LRP10 LRP12 LRP4 LRP8 LRRC15 LRRC25 LRRC26 LRRC31 LRRC56 LRRC8E LRRK1 LRRN2 LRRN3 LSP1 LST1 LTB4R LTB4R2 LTBP1 LTBP2 LTBP4 LTC4S LTF LTN1 LUM LY6G6D LY6H LYN LYPD8 LYRM9 LZTS2 MACROD2 MAGI1 MAL MAN1A1 MAN1C1 MAP1A MAP2 MAP3K11 MAP3K14 MAP3K5 MAP3K6 MAP3K7 MAP3K9 MAP4K5 MAPK10 MAPK9 MAPKAPK3 MAPKBP1 MAPRE3 MARK2 MARK4 MAST4 MATK MATN2 MAU2 MB21D2 MBNL3 MBOAT2 MBTPS1 MCEMP1 MCTP1 MCTP2 MDC1 MDGA1 MDGA2 MDK ME1 MED12 MED18 MED22 MED24 MED26 MEF2C MEF2D MEGF11 METRN MEX3A MEX3B MEX3C MEX3D MFAP2 MFAP4 MFAP5 MFNG MFSD8 MGAT1 MGAT3 MGLL MGP MGST2 MIA MICALL1 MICALL2 MICU1 MID1 MID1IP1 MIF4GD MIMS2 MINK1 MITD1 MKX MLEC MLH1 MLLT6 MLPH MLXIP MMACHC MMP15 MMP2 MMP23B MMP3 MMP7 MNDA MNT MOB1B MOB3C MOCS1 MOV10 MOXD1 MRAS MRC1 MRC2 MRE11 MRPL38 MS4A7 MSANTD3-TMEFF1 MST1R MSX2 MTAP MTMR10 MTURN MUC1 MUC13 MUC4 MUSTN1 MX1 MX2 MXRA8 MYADM MYCBPAP MYCL MYH11 MYH14 MYH9 MYLK MYO18A MYO1A MYO1B MYO1C MYO5B MYO5C MYSM1 MYZAP N4BP2 NAB2 NADK2 NAGK NANOS3 NAPEPLD NBEAL2 NCAM1 NCCRP1 NCF2 NCKAP5 NCKAP5L NCKIPSD NCMAP NCOA2 NCOA4 NCS1 NDRG1 NDRG2 NDST2 NEBL NECTIN1 NEK1 NEK4 NEMP1 NEURL1 NFATC1 NFATC4 NFE2L1 NFKBIE NGF NGFR NID2 NIF3L1 NIN NIPAL1 NIPAL3 NKD1 NKRF NLGN2 NLK NLRP3 NLRX1 NMRK1 NOL11 NOL6 NOL9 NOS1 NOS1AP NOS2 NOTCH1 NOTCH2 NOTCH3 NOVA1 NPAS2 NPAT NPPC NPR1 NPRL3 NPTX2 NR1D1 NR2C2 NR2F1 NR2F2 NR2F6 NR3C1 NR3C2 NR4A2 NR4A3 NR6A1 NRARP NREP NRG1 NRG2 NRGN NRN1 NRP1 NRP2 NRXN3 NSFL1C NSG1 NT5DC3 NTF4 NTN4 NTRK2 NUAK2 NUCB2 NUDT4 NUDT4B NXN OAF OAS1 OAS2 OAS3 OASL OBSL1 OCIAD2 OFD1 OLFM1 OLFML2A OLFML2B OLFML3 OMP ONECUT2 ORAI1 ORAI3 OSBPL11 OSBPL2 OSR1 OSR2 OSTF1 OTUD1 OVOL1 OVOL2 OVOL3 OXR1 OXSR1 P2RY1 P2RY2 P2RY6 P3H1 P3H2 P4HTM PADI1 PADI2 PADI3 PAK6 PALLD PALMD PAM PAMR1 PAN2 PANK4 PAPSS2 PAQR4 PAQR5 PAQR7 PAQR9 PARD3B PARD6G PARP10 PARP11 PARP12 PARP14 PARP9 PATZ1 PAX9 PCBD1 PCDH17 PCDH19 PCDH20 PCDHB4 PCED1B PCGF2 PCOLCE PCOLCE2 PCSK2 PCSK5 PCSK6 PDE10A PDE4DIP PDE7A PDE8A PDE9A PDGFB PDGFRA PDGFRB PDGFRL PDHA1 PDK2 PDLIM3 PDP1 PDS5B PDSS2 PDXK PDZD2 PDZK1 PDZK1IP1 PEA15 PEAK1 PEG10 PELI1 PENK PER1 PER2 PERP PEX3 PEX5L PGAP1 PGAP2 PGAP3 PGBD5 PGM2L1 PGPEP1 PHACTR1 PHC1 PHC3 PHF1 PHF11 PHF13 PHF2 PHF21B PHF23 PHF6 PHGR1 PHLDA3 PHLDB3 PHLPP1 PHYHIPL PI4KB PIEZO2 PIGN PIGR PIK3C3 PIK3CB PIK3CG PIK3R1 PIK3R5 PILRA PILRB PIM2 PIM3 PIP5K1B PITPNM1 PKD1 PKD2 PKD2L1 PKIB PKN1 PKP1 PLA1A PLAGL1 PLAT PLCB1 PLCB2 PLCB3 PLCD1 PLCG2 PLCH1 PLCH2 PLCL1 PLD2 PLEKHA1 PLEKHA2 PLEKHA6 PLEKHA7 PLEKHG2 PLEKHG5 PLEKHG6 PLEKHH1 PLEKHM2 PLEKHO2 PLEKHS1 PLGRKT PLIN3 PLK2 PLLP PLOD1 PLPP3 PLXDC1 PLXNA1 PLXNA3 PLXNB1 PLXND1 PMAIP1 PML PMM2 PMP22 PNPT1 PODN PODXL POLD4 POLG POLR2M POLR3E POPDC1 POSTN POU2F1 POU2F3 PPARG PPARGC1A PPARGC1B PPFIA3 PPM1H PPM1J PPP1R10 PPP1R13L PPP1R14D PPP1R15B PPP1R18 PPP1R1B PPP1R3B PPP1R9A PPP2R1B PPP3CA PPRC1 PPTC7 PRDM10 PRDM4 PRELID2 PRELP PRICKLE1 PRICKLE2 PRICKLE3 PRKAA2 PRKAB2 PRKCE PRKCG PRKCZ PRKDC PRLR PRMT6 PROB1 PROCR PROM1 PROX1 PRR15 PRR15L PRR5-ARHGAP8 PRR5L PRR9 PRRX1 PRRX2 PRSS12 PRSS53 PRSS8 PRUNE2 PSD PSMB8 PSMB9 PSTPIP1 PSTPIP2 PTCH1 PTGS1 PTH1R PTHLH PTK2B PTK7 PTP4A3 PTPN13 PTPN18 PTPN21 PTPN4 PTPN6 PTPN9 PTPRD PTPRE PTPRJ PTPRR PTPRS PTPRU PYGB PYGL PYHIN1 PYROXD2 QSER1 QSOX1 R3HDML RAB11FIP5 RAB15 RAB19 RAB27A RAB27B RAB34 RAB5B RAB8B RABGAP1L RAC2 RAD51AP1 RAI1 RAI14 RAI2 RALB RALGPS2 RAMP1 RANBP9 RAP1GAP RAP2B RAP2C RAPGEF2 RAPGEF5 RAPGEFL1 RARA RASA1 RASA3 RASA4 RASA4B RASAL2 RASGEF1A RASL10A RASL11B RASSF5 RASSF6 RASSF7 RB1 RBFOX1 RBM12 RBM14 RBM14-RBM4 RBM15B RBM26 RBM43 RBM47 RBMS3 RBP1 RBP2 RCAN2 RCBTB1 RCL1 RCN1 RCOR1 RDH10 REC8 RECK REEP1 REEP6 RERG RFLNA RFLNB RFTN1 RFTN2 RGL1 RGMB RGS12 RGS13 RGS16 RGS2 RGS3 RGS5 RGS9 RHBDL3 RHOF RHOG RHOJ RIC1 RIC8B RICTOR RILPL2 RIMS2 RIN1 RIN3 RIPK2 RMDN2 RNASEL RND1 RND3 RNF139 RNF144B RNF152 RNF185 RNF186 RNF217 RNF223 RNF31 RNF32 RNF38 RNF41 RNF44 RNPC3 ROR2 RPS6KA1 RPS6KA2 RRAD RREB1 RRP8 RSAD2 RSPH1 RSPH3 RSPO3 RTN1 RTN4RL1 RTP4 RUMY1 RUMY2 RUMY3 RUMY4 RUNX1T1 RUSC2 RWDD2A S100A10 S100A11 S100A3 S100B S100G S1PR2 SACK1E SALL3 SAMD12 SAMD4A SAMD5 SAMD9L SAMSN1 SAP130 SATB1 SBNO2 SCAF4 SCARA3 SCARF2 SCD SCHIP1 SCML4 SCN3A SCN7A SCN9A SDC2 SDC3 SDCBP2 SDK2 SEC14L2 SEC24B SEC24C SEC63 SECISBP2L SEL1L3 SELENOI SELENOM SEMA3A SEMA3B SEMA4A SEMA4B SEMA4C SEMA4G SEMA6A SEMA7A SERPINB11 SERPINB5 SERPINE1 SERPINF1 SERPINH1 SETD1A SETD1B SFN SFRP2 SFRP5 SFTPD SFXN2 SGK1 SGK3 SH2B3 SH2D7 SH3BP1 SHF SHOX2 SHROOM2 SIAE SIDT1 SIDT2 SIGIRR SIK1 SIK2 SIL1 SIM2 SIMC1 SIN3A SIPA1L1 SIPA1L3 SIRPA SIRT6 SIX1 SKAP1 SKAP2 SLAMF9 SLC10A2 SLC12A2 SLC12A8 SLC15A3 SLC16A1 SLC16A10 SLC16A11 SLC16A2 SLC16A7 SLC16A9 SLC19A2 SLC20A2 SLC22A15 SLC23A3 SLC25A1 SLC25A12 SLC25A13 SLC25A28 SLC25A37 SLC25A40 SLC26A2 SLC27A3 SLC2A4 SLC30A4 SLC34A2 SLC35C1 SLC35G1 SLC35G2 SLC38A1 SLC39A13 SLC39A14 SLC39A4 SLC39A8 SLC40A1 SLC43A2 SLC44A1 SLC44A4 SLC45A3 SLC46A1 SLC4A2 SLC4A4 SLC4A8 SLC5A1 SLC5A3 SLC5A5 SLC5A9 SLC60A1 SLC61A1 SLC67A1 SLC6A2 SLC6A9 SLC7A1 SLC7A2 SLC7A4 SLC7A7 SLC9A9 SLC9D1 SLCO1A2 SLCO2A1 SLCO3A1 SLCO4A1 SLCO5A1 SLFN11 SLFN12 SLFN12L SLFN13 SLFN5 SLITRK6 SMAD2 SMAGP SMARCAD1 SMIM10 SMIM10L1 SMIM24 SMIM5 SMOC1 SMPD3 SMPD4 SMPDL3A SMUG1 SNAP25 SNCG SNX11 SOBP SOCS1 SOCS2 SOCS7 SOD3 SORBS2 SORT1 SOS1 SOS2 SOX1 SOX18 SOX21 SOX6 SP100 SP110 SPACA6 SPACDR SPARC SPATA13 SPDEF SPEG SPI1 SPIB SPINK1 SPINK4 SPINK5 SPIRE2 SPNS2 SPOCK2 SPON1 SPP1 SPRR1B SPRR3 SPRTN SPRY4 SPTB SPTSSB SRCAP SRF SRGAP1 SRGAP2 SRGAP2B SRGAP2C SRGN SRI SRP14 SRPX SRPX2 SSBP1 SSPN SSX2IP ST18 ST3GAL5 ST8SIA5 STAMBPL1 STARD10 STARD3 STARD5 STAT1 STAT2 STAT5A STAT5B STBD1 STC1 STC2 STEAP1 STEAP1B STEAP3 STIM1 STK10 STK25 STK26 STK38 STK38L STK39 STMN4 STON2 STOX2 STRBP STXBP5 SUCO SULF1 SULF2 SUPT3H SUSD4 SUSD6 SV2C SVEP1 SYDE1 SYNE1 SYNJ2 SYT11 SYT4 SYT7 SYT8 SYTL2 SYTL4 TAB3 TAC1 TAF4B TAF7 TAF8 TANC1 TAOK1 TAOK3 TAP1 TBC1D14 TBC1D16 TBC1D2 TBC1D2B TBC1D30 TBC1D4 TBL1XR1 TBP TBX1 TBX2 TCEANC2 TCF15 TCF21 TCF4 TCIRG1 TCN2 TDO2 TDRD7 TEAD3 TEAD4 TEC TENM2 TENM3 TESC TESK1 TET1 TET3 TEX2 TFAP2A TFAP2C TFF3 TGFA TGFB3 TGFBI TGM1 TGM5 THADA THAP1 THBS2 THBS3 THRB THY1 TIAM2 TJP2 TJP3 TKT TLE2 TLE3 TLE4 TLK2 TLN2 TLR3 TLR4 TM4SF20 TM4SF4 TM9SF1 TMCC1 TMEFF1 TMEFF2 TMEM100 TMEM108 TMEM119 TMEM135 TMEM140 TMEM150A TMEM161B TMEM178A TMEM204 TMEM209 TMEM213 TMEM266 TMEM40 TMEM45A TMEM47 TMEM51 TMEM52 TMEM62 TMEM64 TMEM71 TMPRSS13 TMPRSS6 TMTC1 TNC TNFAIP6 TNFRSF10A TNFRSF10B TNFRSF10C TNFRSF10D TNFSF13B TNIK TNIP1 TNK2 TNNT2 TNRC18 TNS2 TNS4 TOM1L2 TOR1AIP1 TOR3A TOR4A TOX TOX3 TP53I11 TP63 TPCN1 TPH1 TPRA1 TPRN TPST1 TRAF4 TREM2 TRIB2 TRIL TRIM2 TRIM23 TRIM24 TRIM25 TRIM26 TRIM29 TRIM31 TRIM34 TRIM36 TRIM39 TRIM40 TRIM46 TRIM5 TRIM56 TRIM6-TRIM34 TRIM62 TRIM68 TRIM7 TRIP10 TRMT61A TRPM5 TRPV4 TSACC TSC22D3 TSC22D4 TSHZ1 TSHZ3 TSLP TSPAN11 TSPAN15 TSPAN6 TST TTC12 TTC32 TTC36 TTC7A TTC8 TTLL7 TTPAL TTYH3 TUBA1A TUBB3 TUBG2 TWIST1 TWIST2 TXNIP TXNRD1 TYRO3 TYW2 UBA7 UBASH3B UBD UBE2J1 UBE2L6 UBE2O UBL7 UBQLN4 UBTD2 UBXN7 UGT2B10 UGT8 UMAD1 UNC45A UNC5D UNC80 UPF1 UPF2 UPK1A UPK3A UPK3BL1 UPK3BL2 URB1 USP12 USP18 USP31 USP42 USP47 USPL1 UST UTS2 VAMP5 VANGL1 VANGL2 VASH2 VAV1 VCAN VDR VGF VILL VIPR1 VLDLR VPS13C VRK1 VSIG1 VSTM4 VTCN1 VWA1 WBP1L WDR44 WDR5 WDR73 WDR91 WDTC1 WFDC1 WFS1 WHRN WIF1 WIPF1 WNK4 WNT10A WNT11 WNT2 WNT5A WNT5B WNT6 WNT9A WRAP53 WRNIP1 WWP1 XAF1 XK XRN1 YDJC YPEL2 ZBP1 ZBTB1 ZBTB16 ZBTB2 ZBTB26 ZBTB34 ZBTB37 ZBTB38 ZBTB40 ZBTB41 ZBTB44 ZBTB7B ZBTB7C ZC3H3 ZC3HAV1 ZCCHC2 ZCCHC24 ZCWPW1 ZEB1 ZEB2 ZFC3H1 ZFHX2 ZFHX3 ZFHX4 ZFP36L2 ZFP64 ZFP90 ZFP91 ZFPM1 ZFYVE1 ZFYVE16 ZHX3 ZMYND8 ZNF146 ZNF185 ZNF212 ZNF217 ZNF276 ZNF280C ZNF296 ZNF362 ZNF384 ZNF385A ZNF407 ZNF428 ZNF436 ZNF462 ZNF496 ZNF503 ZNF507 ZNF512B ZNF516 ZNF518A ZNF574 ZNF592 ZNF609 ZNF618 ZNF628 ZNF629 ZNF653 ZNF668 ZNF687 ZNF7 ZNF746 ZNF777 ZNFX1 ZSCAN12 ZSCAN2 ZXDA ZXDB ZYX ZZZ3
Column: pnas.2322203121.sd14.xlsx-GEMM_SCENIC_gene_set-Transcription_factor_gene_Target_genes

Genes (304): A1BG A2M A4GALT AAK1 ABCA1 ABCA3 ABCA4 ABCB7 ABCC8 ABCD3 ABCF1 ABHD14A ABL1 ACAA1 ACAA2 ACADL ACSL3 ACTA1 ACTA2 ACTG1 ACTN1 ACTR1A ACVR1 ACVR1B ACVR2A ACVRL1 ADAM10 ADAM15 ADAM17 ADAM23 ADAM8 ADAR ADARB2 ADCY1 ADD3 ADIPOQ AFDN AFP AKT1S1 ALAS2 ALDH3A1 AMD1 AMOT ANAPC10 ANGPTL2 ANGPTL3 ANGPTL4 ANXA1 ANXA2 AP2M1 APOA4 AQP4 ARCN1 AREG ARHGEF2 ATF4 ATP1A2 ATP1B1 ATP5IF1 ATP5PF ATP6V1E1 ATP6V1G3 AURKA B2M B4GALT1 BCL2L11 BCL6 BCR BEX3 BMP15 BRAF C2 CALB1 CALM2 CASP3 CASP9 CCL5 CCND1 CD24 CD3D CD9 CDC25A CDH1 CDH16 CDH2 CDH5 CDK2 CDK4 CDK8 CDKN1A CDKN1C CDX2 CFAP126 CFD CGA CHCHD10 CHGA CLIC6 CMA1 COL2A1 COL3A1 COL4A1 COL4A5 CPA2 CRIPTO CRK CSNK2A1 CTNNB1 CTSB CTTNBP2 CXCL10 CYP17A1 CYP1A1 DDIT4 DFFA DKK1 DMP1 DNMT3B DNMT3L DPPA3 DYNLRB2 EGFL7 EGLN2 EIF4B EMB F11R F2 FABP4 FABP5 FABP7 FADS1 FAM3D FAS FDPS FGF1 FKBP1A FRAT1 FUCA1 GGACT GJB3 GJC1 GREB1 GRID2IP GSN GSR GZMA H4C9 HEXB HHEX HIF1A HMGA2 HMGN3 HOXC8 HSD3B1 HSPA1B IFITM2 IFITM3 IFNG IGFBP2 IGFBP5 IGFBP7 IL2RA IL4R INHA IRF9 ISG15 ITGA2B ITGA3 ITGB5 ITPR1 JAG1 JAK3 JUN JUNB KCTD14 KIF20A KLK1 KLK2 KRT15 KRT18 LAMA1 LAMA5 LAMB1 LAMC2 LGALS3 LGALS7 LGMN LRP6 MAN2A1 MAP1B MAPK8 MARCKSL1 MAT2A MDH2 MDK MEIS2 MT3 MTOR MYC MYT1 NAT1 NBL1 NDUFAB1 NDUFS3 NEDD8 NFYA NPPA NR1I3 NUDC NUP50 NXF1 PARP1 PATJ PAX6 PCNA PDHA2 PDIA4 PDXDC1 PGA5 PGC PGK1 PGLYRP1 PGR PGRMC1 PIAS1 PIAS4 PLCB2 PLP1 PLVAP POLD3 POLR2H POU5F1 PPP1R14B PPP2CA PPP2R5A PRKG1 PRLR PRM1 PRTN3 PSAP PSCA PSEN1 PSMD14 PTEN PTPRC RAC1 RAMP2 RASGRP1 RBMS1 RBP1 RPL36AL RSPO3 RTN1 S100A1 S100A4 S100A6 SALL2 SATB1 SCP2 SCT SERPINH1 SFTPC SH3BGRL3 SHH SIRT1 SLC19A1 SMAD4 SOCS2 SOX11 SOX9 SPRR1A SPRR2F SRC STAG1 STAT1 STAT3 STRA8 STUB1 TANK TBXT TFF1 TGFB1 TGFBR1 TGM2 THBS2 TJP1 TLE5 TMSB4X TPM1 TPX2 TSC2 TSPAN8 TTR TUBGCP3 UBA2 USP18 VCAN VSNL1 WDR35 WFDC2 WNT2 YES1 ZFP36L1 ZIC1
Column: pnas.2322203121.sd15.xlsx-Sheet1-CASP9

Genes (335): A2M ABCA2 ABCA7 ABCC3 ABCD3 ABHD2 ABI3BP ABTB2 ACAA2 ACADM ACHE ACO2 ACOT8 ACP4 ACSL3 ACTB ACTC1 ACTR1A ACVR1B ACVR1C ACVR2A ACVR2B ACY1 ADAM17 ADAM28 ADAMTS8 ADCY2 ADCY7 ADCY8 ADIPOQ ADM AEBP1 AGR2 AGTR1 AKR1B1 ALDH1A3 ALDOA ALDOC ALPG ANAPC10 ANXA1 ANXA10 APC APH1A APOA1 APOA2 AQP5 ARG1 ARHGAP20 ARHGEF18 ARL1 ARSK ASCL1 ASIC2 ATP6V0B ATP6V0E1 ATP6V1E1 AUH BAX BCAM BCL2 BEND6 BEX1 BMP4 BMP7 BMPER BNC2 BRCA2 BSG BTG2 BTRC C1QC C1S C3 CA12 CALM2 CAMK2D CAPZA2 CASP8 CASP9 CBL CCL5 CCNA2 CCND2 CDH3 CDK2 CDK4 CDK9 CDKN1C CDKN2A CER1 CFC1 CHAD CHCHD10 CHEK1 CHUK CISH CITED4 CLASP1 CLDN11 CLDN16 CLDN7 CLEC4G CLTA CMTM7 CNP CNTRL COL4A1 COL4A2 COL5A2 COL9A1 CORT CPA1 CPA3 CREBBP CRIP1 CRIPTO CSNK1D CST9 CTHRC1 CTNNB1 CTTNBP2 CUBN CXCL1 CYP11A1 CYP17A1 CYP26A1 CYP51A1 DAZL DCN DCXR DDIT4 DDX5 DFFB DNM1L DUSP6 DYNLL2 EGFL7 EGLN3 EHF EIF4E ELK1 EPO EVX1 FAH FASLG FDXR FEM1B FGA FGF10 FGF8 FKBP11 FOXI1 FOXM1 GADD45B GBP3 GDNF GFPT1 GJB6 GKN1 GRM5 GSDMA GSK3A GSTM1 HDAC1 HDAC3 HERPUD1 HK2 HNRNPA1 HOXA7 HRAS HSD3B1 HSPB1 IER3 IFITM1 IFITM3 IFNG IFNGR1 IGF1 IL12B IL23A IL4 IL5 IL6ST IRF8 IRF9 ISG15 ITGA2 ITGA7 ITGA8 ITGA9 ITGAV ITM2B JAK2 JAK3 JAM3 JCHAIN JUN KLF5 KLF6 KLK3 KRAS KRT15 KRT18 KRT19 KRT4 KRT6A LAMA1 LAMB3 LAMC1 LAPTM4B LDHB LGALS1 LGALS7 LRP2 LRP5 LSM4 MAP1LC3A MAP3K1 MAPK13 MAPK14 MAPK9 MAX MDK MEIS2 MGP MIOX MLEC MMP11 MMP7 MYL12A MYL9 MYOG NDC80 NELL1 NEUROD1 NFIB NHERF1 NKG7 NKX2-3 NNAT NOS2 NOTCH3 NR1I4 NR2F6 NUP42 OS9 PAK2 PAK3 PCBP4 PCSK2 PDE6H PDK1 PDK2 PIK3R3 PIM2 PLA2G1B POLR2A POSTN POU5F1 PPM1D PPOX PPP1R1B PRC1 PRDX2 PRKCZ PRM2 PROC PRXL2A PSCA PSMA8 PSMD14 PSMD8 PTCH1 PXN RACK1 RAMP2 RASGRP2 RBP1 REG3G RHCG RPRM RUVBL2 RXRA S100A1 S100A11 S100A6 SAE1 SCGB1A1 SERPINA3 SFTPA1 SHH SHROOM3 SLC40A1 SLC6A8 SLC7A3 SMAD7 SMARCB1 SMS SOCS2 SORBS1 SOS2 SPINK1 SPTBN2 SRGN STAT3 STAT4 STRAP SYCP2 TAL1 TCEAL9 TCF7L1 TIMM17B TIMP1 TMED10 TMEM213 TMSB10 TMSB4X TNNI2 TNNT3 TRIM28 TSSK2 TTR TUBB4A TUBGCP2 UBE2C UMOD UPK1A UPP1 UQCRB UTF1 VEGFA WFDC2 WNT1 WNT3A
Column: pnas.2322203121.sd15.xlsx-Sheet1-CASP8

Genes (337): ABAT ABCC2 ACADL ACAT2 ACHE ACOX1 ACTA2 ACTG1 ACTN3 ACVR1B ACVR1C ACVR2A ACVR2B ACVRL1 ACYP1 ADAM10 ADAMTS15 ADAMTS18 ADARB2 ADCY3 ADCY8 ADCYAP1 ADHFE1 ADORA2B ADRB2 AEBP1 AFDN AGRN AGXT AIF1L AIMP1 AKR1B1 ALDH1A1 ALDOB ALMS1 AMIGO2 AMN ANAPC10 ANXA1 ANXA11 ANXA8L1 AP2M1 APELA APH1A APOA5 AQP5 ARHGAP35 ARRB2 ASZ1 ATF3 ATP2B2 ATP6V0E1 ATP6V1A ATP6V1E1 AXIN1 BAK1 BCAP31 BCL6 BEX3 BLVRB BMP2 BMP7 BMPR2 BRIP1 BST2 C1QTNF12 C1S CALR CAMK1D CAMK2D CAPN1 CASP7 CAV1 CCDC34 CCL5 CCN1 CCNA1 CCP110 CD36 CDC26 CDH3 CDH4 CDK2 CDK6 CDK7 CDKN1A CDKN2B CENPA CFB CFC1B CHCHD10 CHEK1 CHEK2 CHGB CIRSR CISH CLDN19 CLDN4 CLDN6 CLIC1 CLTB COL4A1 COL4A4 COL5A1 COL9A3 COPB2 COQ8A CPNE4 CPNE9 CPSF6 CREB1 CREBBP CSNK1D CSRP2 CTHRC1 CTNNB1 CTRB1 CUBN CXCL10 CXCL12 CXCL5 CYP11A1 DAB2 DACT2 DAPK1 DCDC1 DCXR DDAH1 DFFA DKC1 DKK4 DLK1 DMRT2 DNMT3A DNMT3B DPPA3 DSG2 DVL2 E2F1 EGLN2 EIF4EBP1 EIF6 ELANE ENO1 EPAS1 ERBB2 ERH ETV1 FABP2 FABP4 FBN2 FBXW11 FCGBP FDX1 FECH FGB FGF1 FGF17 FGFR3 FKBP1A FOS FOSB FOXM1 FOXO1 FOXQ1 FSTL1 FTH1 FXYD3 FZD9 GBE1 GBP5 GDE1 GJB4 GKN2 GNG13 GPR37L1 GRB2 GSTA3 GSTM2 GZMB H1-0 H2BC1 H4C9 HGF HIF1A HINT1 HIPK2 HMGA1 HOXC9 HSD3B1 HSD3B2 HUWE1 IDI1 IER2 IFITM3 IFNAR1 IFNB1 IFNG IFNGR2 IGFBP5 IGSF1 IGSF8 IL18RAP IL4 ISL1 ITGA3 ITGA6 ITGAV ITGB1 ITGB5 ITM2A JAG2 JAK2 KDR KIF11 KLF5 KRT15 KRT17 KRT18 KRT19 KRT20 KRT5 KRT7 LAMB1 LAMC1 LGALS3 LMO2 LRP6 LRRN1 MACROH2A1 MAL MDM2 MEIG1 MKRN1 MMP7 MSLN MTTP MYC MYL1 MYL11 MYL6 NDUFS2 NHERF1 NID1 NLRP7 NNAT NOS3 NOTCH2 NOTCH4 NRCAM NREP NT5E NUPR1 P2RY12 P2RY6 PADI1 PARN PBX1 PDLIM3 PGR PIAS1 PIAS4 PIM1 PMM2 POLR2G PPARG PPP1R1B PRTG PSCA PSMA8 PSMD14 PSMD7 PSME4 PYY QDPR RAPGEF3 RBP4 RHOA RIDA RNF130 RPS6KA6 S100A1 S100A6 SFTPB SHH SKP2 SLC16A1 SLC27A2 SLC2A3 SMAD2 SMOC2 SOS2 SOSTDC1 SOX2 SPARC SPINK1 SPRY2 SRGN STAT1 STAT2 STEAP1 STMN1 SYCP3 TAB2 TGFB1 TGFB2 TGFBR1 TGFBR3 TGIF1 TGM1 TK1 TMEM97 TMSB10 TNF TNFRSF10B TNNT2 TNP1 TOP2A TPD52L1 TPM1 TPM2 TPSB2 TSC2 TUBB3 TUBB4B TUBGCP5 TXNRD1 UBE2C UBE2I UCMA USP18 UTF1 VHL WAS WFDC2 ZFP36L1 ZNF296
Column: pnas.2322203121.sd15.xlsx-Sheet1-SFN

Genes (347): ABCA3 ABCC6 ACADM ACO2 ACSL1 ACTB ACTC1 ACTN1 ACVR2A ACVR2B ACVRL1 ADAM12 ADAM28 ADAM32 ADAM8 ADAMTS18 ADAMTS2 ADAMTS3 ADAP1 ADAR ADARB1 ADCY4 ADCY6 ADCY8 ADD2 ADIPOQ ADM ADORA1 ADORA2B ADRA1A ADRA1B AFP AKAP5 AKT1 ALCAM ALDH1A1 AMBN AMOT ANAPC2 ANGPT4 ANKLE1 ANKS1B ANXA1 ANXA13 AOC3 AP1B1 APAF1 APELA APH1A APH1B APOA2 APOD APOE APOM ARHGEF39 ASAH1 ASZ1 ATM ATP1B2 ATP6V0B ATP6V1A ATP6V1E1 ATP7B B9D1 BCL3 BCL9 BEND6 BEST1 BEX3 BLVRB BMP4 BMPR1A BNIP3 BRINP3 C1QA C1R CAMKK2 CASP7 CAV1 CCNB2 CCNG1 CCNK CD247 CD7 CDC5L CDH5 CDK1 CDK2 CDK4 CDKN1B CDKN1C CENPE CER1 CFP CHAC1 CHCHD10 CHEK2 CHUK CISH CITED1 CKS1B CLDN3 CLTA CLTC CLU COL1A2 COL4A1 COX6A2 COX7B CREBBP CSN1S1 CSNK1A1 CSNK2B CST9 CTSB CUL3 CUX1 CYLD CYP1A2 DAND5 DAPK3 DCTN2 DCTPP1 DEFB1 DLG1 DLL1 DNA2 DNAJC1 DSC2 DSG3 DTYMK E2F4 EIF4G1 ELOB EMCN EP300 EPCAM ERBB3 ESR2 ETV4 EXOSC4 F11R FABP5 FABP6 FBN1 FCGBP FDFT1 FGF10 FGF18 FGG FKBP11 FLNA FOXQ1 FPR1 FXN FXYD4 GDE1 GDF9 GJA1 GJD4 GREB1 GSK3B GSTA1 H1-2 H2AZ1 HBEGF HDC HHEX HIF1A HK2 HMBS HMGB2 HMGN1 HSD3B1 HSD3B7 HSP90AA1 IDO1 IFI44 IFITM1 IFITM2 IFITM3 IFNAR2 IGFBP4 IGSF8 IL12A IL18 IL1R1 IL2RA IMPDH2 INHA INKA1 IRF1 ISL1 ITGA3 ITGA4 ITGA8 JAK1 JAK2 JUNB JUND KAT2A KCNE1 KCNJ13 KIF23 KLF5 KLRD1 KRT18 KRT4 KRTCAP2 L1CAM LAMA1 LAMB1 LAMC2 LDHC LDOC1 LGALS1 LIPE LRPAP1 LY6D LYPD3 MACROH2A2 MAPK8 MARCKSL1 MBP MEIS2 MME MMP14 MMP7 MPO MT-CO1 MT-ND5 MTOR MUSTN1 MYB MYBL2 MYH2 MYL3 NDUFAB1 NEDD1 NFKBIA NFKBIB NKD1 NKX2-2 NLGN3 NME1 NOS1 NOTCH1 NR6A1 NRP1 NUDC NUP35 NUP50 P3H2 PARP1 PARVA PDE6D PDPK1 PFDN2 PFKL PGLYRP1 PGM2 PGRMC1 PIK3R1 PNLIPRP1 POLD3 POLR1D POLR2E POU5F1 PPP1R15A PPP1R1B PPP2R2D PPP3R2 PRF1 PRSS23 PSAP PSMA8 PSMD14 PTN PTPN18 PTTG1 PYY RAB14 RAPGEF4 RARRES2 RBP1 RBP2 RBP4 RHEB RNF41 RRAGA RRP9 S100A1 S100A14 SAMD3 SCGB3A2 SDHA SELENOP SERPINE2 SET SFRP1 SFTPD SGCD SIGMAR1 SINHCAF SLC25A16 SLIT2 SMAD2 SMAD3 SMIM1 SMURF2 SNAI2 SNRPN SOCS1 SOD1 SOX11 SRC SRSF5 STAG1 STAT2 SYCE2 TBX20 TBXT TCF7L1 TEX101 TFPI TGFBI TJP2 TMEM237 TMSB10 TMSB4X TNFRSF1A TNNC1 TNNC2 TP53 TPI1 TRPV6 TSPAN8 TUBB2B TUBB4A TUBGCP3 TYROBP UBE2C WFDC12 WFDC2 WNT2 ZFP36L1 ZPBP
Column: pnas.2322203121.sd15.xlsx-Sheet1-TSC2

Paper: PMC11252802 (part 1 of 16)
